Source: Rummagene, which extracts columns of genes from supplementary tables. Genes are given as human symbols even where the study used another organism, and not in the table's order.

Genes (18): BARX2 FRMD4A ASPH HK1 AGBL1 MECOM MUC13 HS3ST4 C3 TNFRSF19 ITGA9 NTNG2 ITM2B ZBTB16 YWHAZ EPHA3 ITGB8 VCAM1
Column: v1.xml-Table_2-Gene_Neighborhood

Paper: PMC4713263
